Paper: PMC4602365
Gene lists read by software from the paper's tables and supplementary files (Rummagene). Names were converted to human gene symbols, whatever the organism studied; row order is not kept.

Column: v1.xml-Table_2-Gene_of_interest
Genes (6): CD86, CHI3L1, IL10, IL6, IL6R, MRC1
